Paper: PMC9456764
Gene lists read by software from the paper's tables and supplementary files (Rummagene). Names were converted to human gene symbols, whatever the organism studied; row order is not kept.

Column: pnas.2122170119.sd02.xlsx-Sheet1-gene
Genes (11): USF1, GAPDH, CHRDL1, HOXA3, HOXA6, HOXA5, USF2, HOXA11, HOXA13, HOXA1, HOXA9
